Paper: PMC11286583
Source: Rummagene, which extracts columns of genes from supplementary tables. Genes are given as human symbols even where the study used another organism, and not in the table's order.

Column: DataSheet1.docx-2-GENE
Genes (6): CXCL12, CXCR4, NFE2L2, ICAM1, MMP9, MMP3
